Source: Rummagene, which extracts columns of genes from supplementary tables. Genes are given as human symbols even where the study used another organism, and not in the table's order.

Genes (814): ABCC3, ABI3BP, ACTA2, ACYP1, ADAMTS1, ADAR, ADGRA2, ADIRF, ADISSP, ADORA2A, ADORA2B, ADRB2, AEBP1, AEN, AKR1B1, ALDH1A2, ALDH3B1, ALDOC, ALPK2, AMD1, ANG, ANGPTL2, ANGPTL4, ANO6, ANPEP, ANTXR1, ANXA10, AOX1, APBB3, APCDD1, APOBEC3B, APOD, APP, APPL2, ARHGAP22, ARSD, ASPM, ASS1, ATF3, ATOH8, ATP2A2, ATP6AP2, ATP9A, ATXN7L2, AURKA, B2M, BATF3, BBS1, BCAR3, BCAS4, BDKRB1, BEND6, BHLHE40, BIRC3, BIRC5, BNIP3, BOLA2, BST2, C12orf57, C17orf58, C1QBP, C1QTNF1, C1R, C1RL, C1S, C1orf198, C2CD2, C3, CA12, CA9, CACYBP, CADM1, CASP1, CASP3, CBLB, CCDC34, CCDC50, CCDC9B, CCL1, CCL2, CCL26, CCL5, CCL7, CCL8, CCN2, CCNA2, CCNB2, CCPG1, CD151, CD59, CD68, CD82, CD99L2, CDA, CDC20, CDC25A, CDC45, CDCA2, CDCA5, CDCA7, CDCA8, CDH2, CDKN3, CDT1, CEBPD, CEMIP, CENPA, CENPF, CENPM, CENPN, CEP55, CERCAM, CFAP410, CFB, CH25H, CHI3L2, CHN1, CHST15, CHST7, CIRBP, CITED2, CITED4, CKAP2L, CKS1B, CLDN23, CLDN5, CLEC3B, CLIP3, CNN1, COBLL1, COL12A1, COL15A1, COL16A1, COL18A1, COL1A1, COL1A2, COL3A1, COL4A1, COL4A2, COL5A1, COL5A2, COL6A1, COL8A1, COLEC12, COMP, CORIN, COXFA4L3, CPQ, CPZ, CRABP2, CRIM1, CRISPLD2, CRYAB, CSF2, CSF3, CSRNP1, CSRP1, CST1, CST3, CTIF, CTSB, CTSF, CTSL, CTSZ, CXCL1, CXCL10, CXCL12, CXCL8, CXXC5, CYB5D2, CYB5R2, CYBRD1, CYGB, DAAM2, DAB2, DCBLD2, DCLK1, DCLK2, DCN, DCTPP1, DCUN1D3, DDIT4, DDIT4L, DDX39A, DDX60, DEGS1, DENND1A, DENND2A, DEPP1, DHCR7, DHRS3, DHX58, DIO2, DKK3, DNAJC9, DNMT1, DPT, DRAM1, DRC10, DSTN, DTNA, DUSP1, DUSP19, DUSP4, DUSP5, DYNLL2, E2F7, ECH1, EDN1, EFEMP1, EFEMP2, EFHD1, EFNB2, EGR1, EHD1, EIF2AK2, ELN, ENC1, ENO2, EPAS1, EPHA4, EPSTI1, EREG, ERN1, ERO1A, ERRFI1, ESM1, ESYT2, ETS2, EXOG, F10, FAM20C, FAM234A, FAM43A, FAM53C, FAP, FARP1, FASN, FBL, FBLN1, FBLN2, FBLN5, FCGRT, FCRLA, FGFR1, FHL1, FILIP1L, FIRRM, FJX1, FMO4, FNIP1, FOLR3, FOSB, FOSL1, FOXC1, FOXD1, FOXN3, FOXO1, FOXQ1, FRMD6, FST, FSTL1, FSTL3, FZD4, GAA, GABARAPL1, GABBR2, GADD45A, GADD45B, GAS6, GATA2, GATAD2A, GBP1, GBP2, GBP4, GDF15, GEMIN6, GINS2, GLA, GLIPR2, GLT8D2, GMPR, GNG11, GNPTAB, GPM6B, GPNMB, GPR137B, GPX4, GPX7, GRAMD2B, GRN, GSDMD, GSDME, GSN, GSTM1, GSTM2, GTSE1, GULP1, H1-0, H2AC18, H2AC20, H2AZ1, H2BC5, HAS2, HBEGF, HCFC1R1, HELZ2, HERC5, HERC6, HERPUD1, HES4, HFE, HJURP, HLA-A, HLA-E, HMGA1, HMGCR, HMGCS1, HMMR, HMOX1, HNRNPA0, HPCAL1, HS3ST3A1, HSD11B1, HSD17B2, HSD17B6, HSP90AA1, HSPB3, HTRA1, ID1, ID3, IDUA, IER3, IER5, IFI27, IFI35, IFI44, IFI44L, IFI6, IFIH1, IFIT1, IFIT2, IFIT3, IFITM1, IFITM2, IFITM3, IFNB1, IGF2R, IGFBP3, IGFBP4, IGFBP6, IGFBP7, IL11, IL11RA, IL13RA2, IL1B, IL24, IL6, IL7R, INF2, IRAK2, IRF1, IRF7, IRF9, IRS2, ISCU, ISG15, ISG20, ITGA10, ITGA11, ITGA2, ITGAV, ITM2C, ITPKA, ITPR3, JAM2, JUN, JUNB, KANK1, KAZALD1, KCNJ2, KCNJ8, KDELR3, KIF20A, KIF20B, KIF2C, KIF4A, KIFC1, KLF10, KLF2, KLF6, KLF9, KLHL21, KRT34, KRTAP1-3, LACTB, LAMA2, LAMB3, LAP3, LARGE1, LBH, LDB2, LDLR, LEPROT, LFNG, LGALS3BP, LGMN, LIAT1, LIF, LIMCH1, LIMS2, LITAF, LMCD1, LMNB2, LMOD1, LNPEP, LOX, LOXL4, LPAR1, LPXN, LTBP3, LTBP4, LXN, LY6E, LY96, MAFA, MAGED1, MALL, MAP1LC3A, MAPKAPK3, MASP1, MAT2A, MCL1, MCM4, MCM5, MCM7, MCUB, MDK, MELK, METRNL, MFAP4, MFGE8, MGP, MIF, MKX, MLKL, MME, MMP1, MMP3, MMP9, MOV10, MOXD1, MPPE1, MPRIP, MRPL12, MRPL36, MRPS6, MSC, MSRB3, MT1F, MT1G, MTHFD1L, MUC1, MVD, MX1, MX2, MXD4, MXRA8, MYB, MYD88, MYH10, MYL9, MYLK, MYO1D, MYOF, MYOZ1, NACC2, NAMPT, NCAPD2, NCAPG2, NCKAP5, NDC1, NDP, NDRG1, NEDD4L, NELFE, NFIX, NFKBIZ, NIBAN1, NIP7, NLRX1, NNMT, NR2F1, NREP, NSDHL, NTN4, NUCB1, NUDT1, NUDT18, NUSAP1, OAS1, OAS2, OASL, ODC1, OIP5, OLFML3, OLR1, OPN3, OSR2, OXTR, P2RY11, P3H2, PAFAH1B3, PAM, PAMR1, PARP10, PARP12, PARP14, PARVA, PCDH10, PCDH18, PCED1B, PCLAF, PCOLCE, PDE4B, PDE5A, PDE8B, PDGFRB, PFKFB3, PFKFB4, PFKP, PGAM1, PGAP3, PGK1, PHACTR2, PHF11, PHF19, PHLDA1, PHLDA2, PI3, PIGT, PIK3IP1, PIK3R1, PIM2, PIMREG, PIP, PLAT, PLAU, PLAUR, PLBD2, PLD3, PLIN2, PLK4, PLPP1, PLPP3, PLPP4, PLSCR1, PLSCR4, PMEPA1, PMP22, PNP, POC1A, PODN, POLA2, PPAN, PPP1R14B, PPP1R15A, PPP1R3C, PPP2R5A, PRC1, PROS1, PRR11, PRSS12, PRSS23, PRSS3, PRXL2A, PSAP, PSAT1, PSG4, PSG9, PSMB8, PSMB9, PSME2, PTGES, PTGIS, PTGS1, PTGS2, PTK7, PTPRM, PTTG1, RAB22A, RAB32, RAB7B, RAC2, RACGAP1, RAMP1, RARRES2, RARS2, RASD1, RCAN1, RCAN2, RDH10, REC8, RFLNB, RGCC, RGMB, RGS20, RGS4, RHBDD2, RHBDF2, RHOBTB3, RHOC, RIGI, RIPK2, RIPOR2, RNASE4, RNASET2, RND3, RNF150, RNF213, RNFT2, RPL13, RPL17, RPL29, RPS15A, RPS23, RPS24, RPS6KA2, RPS7, RRP7A, RRS1, RUNX1, S100A10, S1PR3, SACK1D, SAMD9, SAMD9L, SAPCD2, SAT1, SCD, SCUBE3, SELENOM, SEMA3A, SERF2, SERPINB7, SERPINB8, SERPINE1, SERPING1, SERTAD1, SERTAD2, SEZ6L2, SGIP1, SH2B3, SH3KBP1, SH3PXD2A, SHCBP1, SHFL, SHROOM3, SIDT2, SIRPA, SLC11A2, SLC15A3, SLC16A3, SLC20A1, SLC22A17, SLC22A4, SLC25A19, SLC25A23, SLC25A25, SLC29A1, SLC2A10, SLC2A4RG, SLC2A6, SLC38A11, SLC39A14, SLC43A3, SLC7A5, SLFN5, SLIT2, SMAD6, SMAGP, SMTN, SNCA, SNRPF, SNTB1, SOCS1, SOD2, SOD3, SORT1, SOWAHC, SP100, SP110, SPAG4, SPARC, SPATS2L, SPC24, SPHK1, SPHKAP, SPOCK1, SPRY1, SPRY4, SPSB1, SRF, SRPX, SRSF5, SSBP2, SSR4, ST3GAL1, ST6GALNAC6, STAT1, STAT2, STC1, STC2, STIP1, STMN1, STX3, SULF1, SUMF1, SVEP1, SYPL2, TAF15, TAGLN, TAP1, TAP2, TCEA2, TCEAL3, TCEAL4, TCIM, TCTN1, TDRD7, TENM3, TENT5A, TENT5C, TERT, TEX2, TFPI, TFRC, TGFBI, TGIF1, TGM2, THBS1, THBS2, THNSL2, THRA, THY1, TIMP2, TIPARP, TK1, TM4SF1, TM7SF2, TMEM119, TMEM132A, TMEM140, TMEM158, TMEM59, TMEM62, TMEM71, TMEM97, TMEM98, TMTC1, TNFAIP3, TNFRSF10B, TNS3, TOMM22, TOMM34, TOX2, TP53I3, TPM1, TPX2, TRAM1, TRIB1, TRIB2, TRIB3, TRIM21, TRIM22, TRIM25, TRIM5, TRIOBP, TRIP13, TROAP, TSHZ1, TTC3, TTC8, TTYH3, TUBB2B, TUBB3, TUBB4B, TUFT1, TXNDC12, TXNDC5, TXNIP, UBA7, UBE2C, UBE2L6, UBL3, UCK2, UNC93B1, UPP1, VASN, VEGFA, VEGFC, VGLL3, WDR4, WDR54, WFDC1, WFS1, WIPI1, WNT5A, XAF1, ZBTB47, ZC3H12A, ZFAND5, ZNF25, ZNFX1
Column: pone.0088398.s004.xlsx-All_DiffGenes-GeneSymbols
Caption: with any of these four parasites relative to uninfected host cells (Fig. 1a and **Table S1**)  Illumina microarray average log2 expression values from Figure 1a showing 822 human genes differentially regulated ≥2-fold (FDR≤5%) following infection of human foreskin fibroblast (HFF) cells with either Neospora or representative Toxoplasma strains. 66 Neospora-specific antiviral genes (Figure 1b) are shown on separate tab of this Excel file.(XLSX)  Click here for additional data file

Genes (65): BCAS4, BST2, CASP1, CDA, CLDN23, CXCL10, DDX60, DHX58, DUSP19, EIF2AK2, EPSTI1, GBP4, GMPR, GNPTAB, GSDMD, HELZ2, HERC5, HERC6, HES4, IFI27, IFI35, IFI44, IFI44L, IFIH1, IFIT1, IFIT2, IFIT3, IFITM1, IFNB1, IRF7, ISG15, ISG20, LAP3, LY6E, MAFA, MLKL, MMP1, MOV10, MX1, MX2, MYD88, OAS1, OAS2, OASL, PARP10, PARP12, PLSCR1, PSMB8, PSMB9, RIGI, RNF213, SAMD9, SAMD9L, SHFL, SP100, SP110, TAP1, TAP2, TDRD7, TMEM62, TRIM21, TRIM25, TRIM5, UBE2L6, XAF1
Column: pone.0088398.s004.xlsx-Neospora_specific_genes-GeneSymbol

Paper: PMC3914978
